Paper: PMC6546871
Source: Rummagene, which extracts columns of genes from supplementary tables. Genes are given as human symbols even where the study used another organism, and not in the table's order.

Column: Table_1.XLSX-supp_tab_1_201118_slc10a7-Unnamed_1
Caption: Click here for additional data file
Genes (29): CLEC12B, DENND4A, DNAH6, ETV6, FRG1, GALR3, GFM2, HECTD4, HSPBP1, MCIDAS, NOSTRIN, NPAS2, NUP85, PARVG, PDE4D, PDXDC1, PODN, PZP, RAP1A, SEPTIN3, SETD9, SLC10A7, SLC6A15, SLIT1, TBC1D4, TENT2, TMEM52B, TRIOBP, VWDE

Column: Table_1.XLSX-supp_tab_1_201118_slc10a7-Unnamed_158
Caption: Click here for additional data file
Genes (30): CLEC12B, DENND4A, DNAH6, ETV6, FRG1, GALR3, GFM2, HECTD4, HSPBP1, HTRA2, MCIDAS, NOSTRIN, NPAS2, NUP85, PARVG, PDE4D, PDXDC1, PODN, PZP, RAP1A, SEPTIN3, SETD9, SLC10A7, SLC6A15, SLIT1, TBC1D4, TENT2, TMEM52B, TRIOBP, VWDE
